Source: Rummagene, which extracts columns of genes from supplementary tables. Genes are given as human symbols even where the study used another organism, and not in the table's order.

Genes (734): AASS, ABL1, ABT1, ACSS2, ACTB, ACTL6A, ACTL6B, ACTN1, ACTN2, ACTN4, ADH1A, ADH1B, ADH1C, AEBP2, AHCY, AIP, AJUBA, AKAP8, AKAP8L, AKIRIN1, AKIRIN2, ALDH1A1, ALDH1A2, ALDH1A3, ALDH2, ANKRD1, APBB1, APEX1, APLNR, ARID1A, ARID1B, ARID3A, ARID4A, ARID4B, ARID5A, ARID5B, ARL2BP, ARRB1, ASH1L, ASH2L, ASXL1, ATF2, ATF7IP, ATF7IP2, ATG5, ATN1, ATXN7, ATXN7L3, AUTS2, BABAM1, BAP1, BARD1, BASP1, BAZ2A, BCL10, BCL3, BCL6, BCL9, BCL9L, BCLAF1, BCOR, BCORL1, BEND3, BEND6, BIRC2, BMI1, BOD1, BOD1L1, BRCA1, BRCA2, BRCC3, BRD1, BRD4, BRD7, BRD8, BRDT, BRMS1, BRMS1L, BRPF1, BRPF3, BTAF1, BTG1, BTG2, BUD31, C1D, C1QBP, C6orf89, CALCOCO1, CAMK1, CAMK2D, CAMTA1, CAMTA2, CARM1, CASP8AP2, CBFA2T2, CBFA2T3, CBFB, CBX4, CCAR1, CCDC124, CCDC62, CCND1, CDC73, CDY1, CDYL, CDYL2, CEBPZ, CHD1L, CHD3, CHD4, CHD5, CHEK1, CHTOP, CIITA, CIRSR, CITED1, CITED2, CITED4, CLNS1A, CNOT2, CNOT6, CNOT7, COPRS, COPS2, COPS5, CPAP, CREBBP, CREG1, CRTC2, CRYM, CTBP1, CTBP2, CTNNB1, CTR9, CUL4B, CXXC1, CYP2E1, DAXX, DCAF6, DDB1, DDB2, DDX1, DDX17, DDX54, DHFR, DHRS7B, DHX9, DMAP1, DMRTC2, DNAJB1, DNMT3A, DNMT3B, DOT1L, DPF2, DPY30, DR1, DRAP1, DTX1, DTX3L, DYDC1, DYDC2, DYRK1A, DYRK1B, EDF1, EED, EHMT1, EHMT2, EID1, EID2, EID2B, ELANE, ELK1, ELK4, ELP3, ENO1, ENY2, EOMES, EP300, EP400, EPC1, EPC2, ETS1, EWSR1, EZH1, EZH2, FAM47E, FBL, FBLL1, FBXL19, FGF2, FHL2, FHL3, FHL5, FIZ1, FLYWCH1, FOXP3, FUS, GATA3, GATAD2A, GATAD2B, GCG, GMNN, GON4L, GPS2, GTF2A1L, HAT1, HCFC1, HCFC2, HDAC1, HDAC10, HDAC11, HDAC2, HDAC3, HDAC4, HDAC5, HDAC6, HDAC7, HDAC8, HDAC9, HDGF, HDGFL1, HELZ2, HEMK2, HIPK2, HIRA, HMGA1, HMGA2, HMGB1, HMGB2, HNRNPU, HOPX, HR, HSBP1, HSBP1L1, HSF4, HSPA1A, HTATIP2, HYAL2, IL31RA, ING2, ING3, ING4, ING5, IRF2BP1, IRF2BP2, IRF4, IWS1, JADE1, JADE2, JADE3, JAZF1, JDP2, JMJD1C, JMJD6, JMY, JUND, JUP, KANSL1, KANSL2, KANSL3, KAT2A, KAT2B, KAT5, KAT6A, KAT6B, KAT7, KAT8, KCTD1, KDM1A, KDM1B, KDM2A, KDM2B, KDM3A, KDM3B, KDM4A, KDM4B, KDM4C, KDM5A, KDM5B, KDM5C, KDM5D, KDM6A, KDM6B, KDM7A, KDM8, KMT2A, KMT2B, KMT2C, KMT2D, KMT2E, LCOR, LDB1, LDB2, LEF1, LEO1, LIF, LIMD1, LMCD1, LMNA, LMO1, LMO2, LMO3, LMO4, LPIN1, LPIN2, LPIN3, LPXN, LRRK2, MAGED1, MAK, MAML1, MAML2, MAML3, MAMSTR, MAP3K10, MAP3K7, MAT1A, MBD2, MBD3, MBIP, MBTD1, MCRS1, MEAF6, MECP2, MED1, MED10, MED11, MED12, MED12L, MED13, MED13L, MED14, MED15, MED16, MED17, MED19, MED20, MED22, MED23, MED24, MED26, MED27, MED29, MED30, MED31, MED4, MED6, MED7, MED8, MED9, MEN1, METTL23, MID2, MIER1, MIER2, MIER3, MLLT10, MLLT6, MMS19, MORF4L1, MORF4L2, MPND, MRGBP, MSL1, MSL2, MSL3, MTA1, MTA2, MTA3, MTDH, MTF2, MTHFR, MTR, MUC1, MYBBP1A, MYD88, MYOCD, MYSM1, N4BP2L2, NAA40, NAA60, NAB1, NAB2, NAP1L2, NCOA1, NCOA2, NCOA3, NCOA4, NCOA5, NCOA6, NCOA7, NCOR1, NCOR2, NFKB1, NFKBIB, NFKBIZ, NFYA, NFYB, NFYC, NIPBL, NNMT, NOC2L, NOTCH1, NPAT, NPM1, NR0B1, NR0B2, NRG1, NRIP1, NSD1, NTMT1, NUCKS1, NUP98, NUPR1, OGT, OTUB2, PA2G4, PAF1, PAGE4, PAGR1, PARK7, PARP10, PARP14, PARP15, PARP9, PAWR, PAX5, PAXBP1, PAXIP1, PBXIP1, PCBD1, PCGF1, PCGF2, PCGF3, PCGF5, PCGF6, PDLIM1, PER2, PEX14, PFDN5, PHC1, PHF1, PHF12, PHF14, PHF19, PHF2, PHF20, PHF8, PIAS1, PIAS2, PIAS3, PIAS4, PIH1D1, PINK1, PIR, PIWIL2, PKN1, PMF1, POLE3, PPARGC1A, PPARGC1B, PPP1R13L, PPRC1, PQBP1, PRDM12, PRDM14, PRDM16, PRDM2, PRDM4, PRDM5, PRDM6, PRDM7, PRDM9, PRKCB, PRKD1, PRKD2, PRMT1, PRMT2, PRMT5, PRMT6, PRMT7, PRMT8, PSIP1, PSMC3IP, PSMD9, PTPN14, PYGO2, RAD51, RAG1, RALY, RAP2C, RAPGEF3, RB1, RBBP4, RBBP5, RBBP7, RBBP8, RBFOX2, RBM14, RBPMS, RCOR1, RCOR2, RCOR3, RERE, RING1, RIPK3, RLF, RLIM, RNF14, RNF168, RNF2, RNF20, RNF4, RNF40, RNF8, RRP1B, RRP8, RTF1, RUNX1T1, RUVBL1, RUVBL2, RYBP, SAP18, SAP30, SAP30BP, SAP30L, SART3, SCAI, SDR16C5, SERTAD2, SET, SETBP1, SETD1A, SETD1B, SETD2, SETD3, SETD4, SETD5, SETD6, SETD7, SETD9, SETDB1, SETDB2, SETMAR, SF1, SF3B3, SF3B5, SFMBT1, SFMBT2, SFPQ, SFR1, SIAH2, SIN3A, SIN3B, SIRT1, SIRT2, SIRT6, SIRT7, SLC19A1, SLC30A9, SMAD4, SMARCA2, SMARCA4, SMARCA5, SMARCAD1, SMARCB1, SMARCC1, SMARCC2, SMARCD1, SMARCD2, SMARCD3, SMARCE1, SMYD1, SMYD2, SMYD3, SMYD4, SMYD5, SND1, SNW1, SPEN, SPHK2, SPI1, SRA1, SRCAP, SREBF1, SS18, SS18L1, SS18L2, SSBP3, SSX1, SUB1, SUDS3, SUFU, SUPT20H, SUPT3H, SUPT7L, SUV39H1, SUV39H2, SUZ12, TACC1, TADA1, TADA2A, TADA2B, TADA3, TAF10, TAF11, TAF12, TAF15, TAF2, TAF4, TAF5, TAF5L, TAF6, TAF6L, TAF7, TAF9B, TBL1X, TBL1XR1, TBL1Y, TBR1, TCERG1, TCERG1L, TCF25, TCP10L, TDG, TDP2, TDRD3, TFAP2A, TGFB1I1, THRAP3, TLE1, TLE2, TLE3, TLE4, TLE6, TMF1, TOB1, TOB2, TONSL, TOX2, TOX3, TP53, TP53BP1, TRERF1, TRIB3, TRIM13, TRIM14, TRIM15, TRIM16, TRIM21, TRIM22, TRIM24, TRIM25, TRIM27, TRIM28, TRIM31, TRIM32, TRIM37, TRIM38, TRIM5, TRIM52, TRIM62, TRIM8, TRIP11, TRIP12, TRIP13, TRIP4, TRMT112, TRRAP, TSG101, TYMS, UBE2A, UBE2B, UBE2E1, UBE2L3, UBE3A, UBR2, UBR5, UHRF1, UIMC1, URI1, USP16, USP21, USP22, USP3, USP36, USP49, USP51, USP7, UTF1, UTY, UXT, VEGFA, VGLL1, VGLL2, VPS72, WAC, WBP2, WBP2NL, WDR5, WDR5B, WDR77, WDR82, WNT4, WTIP, WWC1, WWOX, WWTR1, XPC, YAF2, YAP1, YEATS2, YEATS4, YY1, YY1AP1, ZBED1, ZFPM1, ZFPM2, ZIC3, ZMIZ1, ZMIZ2, ZMPSTE24, ZMYND11, ZMYND8, ZNF335, ZNF366, ZNF451, ZNF541, ZNF653, ZXDA, ZXDB, ZXDC, ZZEF1, ZZZ3
Column: 41598_2023_49010_MOESM2_ESM.xlsx-Table_S2-Table_S2_The_histone_modification_genes_downloaded_in_the_MSigDB_database
Caption: sets with “histone modification” in MSigDB database and downloaded 736 histone modification genes (Table **S2**)  Supplementary Table S2

Genes (49): ADAM12, ARHGAP28, ARMH4, BNC2, CALD1, CHSY3, COL6A3, CRISPLD2, CTSK, DGKI, F2R, FBN1, FEZ1, FILIP1L, FMNL3, FSTL1, GLT8D2, GXYLT2, HSPG2, HTRA1, IRAG1, JCAD, KANK2, KIRREL1, LAMA4, LAMB1, LAYN, LPAR4, LRRC32, MAGEL2, MMP2, NAP1L3, NID1, OLFML1, PDGFRB, PHLDB1, PLXDC1, PRKD1, PRRX1, RASGRF2, SERPINF1, SGCD, SPON1, SYT11, TIMP2, TMEM119, TSHZ3, VSTM4, ZFPM2
Column: 41598_2023_49010_MOESM4_ESM.xlsx-hubgene_MMGS_C1_brown_0_8_0_2-Table_S4_The_hub_genes_associated_with_C1_C2_and_C3_in_brown_green_yellow_and_yellow_modules_respectively
Caption: with cluster1, cluster2 and cluster3 in brown, green yellow and yellow modules, respectively (Table **S4**)  Supplementary Table S4

Genes (7): CHRDL1, HEPACAM, KCNIP2, LEP, RBP4, SLC19A3, TNMD
Column: 41598_2023_49010_MOESM4_ESM.xlsx-hubgene_MMGS_C2_greenyellow_0_8-SYMBOL
Caption: with cluster1, cluster2 and cluster3 in brown, green yellow and yellow modules, respectively (Table **S4**)  Supplementary Table S4

Genes (149): ANLN, ARHGAP11A, ARHGAP11B, ARHGEF39, ASF1B, ASPM, AUNIP, AURKA, AURKB, BIRC5, BLM, BUB1, BUB1B, CCNA2, CCNB1, CCNB2, CCT5, CDC20, CDC25A, CDC25C, CDC45, CDC6, CDCA2, CDCA3, CDCA5, CDCA8, CDK1, CDKN3, CENPA, CENPE, CENPF, CENPI, CENPL, CENPN, CENPO, CEP55, CHAF1B, CHEK1, CIP2A, CKAP2L, CKS1B, CKS2, DBF4, DEPDC1, DEPDC1B, DIAPH3, DLGAP5, DONSON, DSCC1, E2F1, E2F2, E2F8, EME1, ERCC6L, ESPL1, EXO1, EZH2, FANCA, FANCB, FBXO5, FEN1, FOXM1, GAS2L3, GINS1, GINS3, GTSE1, H2AZ1, HASPIN, HJURP, HMMR, HROB, INCENP, IQGAP3, KIF11, KIF14, KIF15, KIF18A, KIF18B, KIF20A, KIF23, KIF2C, KIF4A, KIFC1, KNSTRN, KPNA2, LMNB1, MAD2L1, MASTL, MCM10, MCM2, MCM3, MCM4, MCM6, MCM7, MELK, MKI67, MND1, MTFR2, MYBL2, NCAPD2, NCAPG, NCAPH, NDC80, NEIL3, NEK2, NUF2, NUSAP1, OIP5, ORC1, ORC6, PBK, PCNA, PIMREG, PLK1, POLQ, PRC1, PRR11, PTTG1, RAD51, RAD51AP1, RAD54L, RFC4, RRM2, RUMY1, RUMY2, SACK1D, SGO1, SHCBP1, SKA1, SKA3, SPAG5, SPC24, SPC25, STIL, STMN1, TACC3, TCF19, TICRR, TPX2, TRIP13, TROAP, TTK, TUBA1C, TUBB, TYMS, UBE2C, UBE2T, VRK1, WDR62
Column: 41598_2023_49010_MOESM4_ESM.xlsx-hubgene_MMGS_C3_yellow_0_8_0_2-SYMBOL
Caption: with cluster1, cluster2 and cluster3 in brown, green yellow and yellow modules, respectively (Table **S4**)  Supplementary Table S4

Paper: PMC10709565
